Paper: PMC8358813
Source: Rummagene, which extracts columns of genes from supplementary tables. Genes are given as human symbols even where the study used another organism, and not in the table's order.

Column: Table_2.xlsx-Sheet1-Table_S2_The_forward_and_reverse_primers_for_qRT-PCR
Caption: Click here for additional data file
Genes (17): RAG1 CD8A SHC3 NPY VEGFA MELTF CASP1 GAPDH ERN1 NTF3 CD4 NLRP7 COCH LTA PDCD1 CD274 NMB
